Paper: PMC3470785 (part 6 of 18)
Gene lists read by software from the paper's tables and supplementary files (Rummagene). Names were converted to human gene symbols, whatever the organism studied; row order is not kept.

Column: NIHMS377161-supplement-14.pdf-4-HK1
Genes (26): ACTR2, ARL6IP5, CALU, CTNNA1, CTSD, DPYSL2, FAM120A, FTH1, GOT2, GPX1, HNRNPC, KDELR2, MAPRE1, NACA, OS9, PPP1CC, PTP4A1, RAN, RPL10, RPL13A, RPL7, RPS27, SKP1, SRSF2, SUMO3, TPP1

Column: NIHMS377161-supplement-14.pdf-5-LAMC1
Genes (23): ACO2, ANXA5, ATP5PO, CCT7, FAM120A, GSTP1, HNRNPK, HSPA1A, HSPD1, HYOU1, IQGAP1, LAMC1, LAMP2, LMAN2, LRP1, MCL1, ODC1, PAFAH1B1, PEA15, PSME1, PTMA, RPS10, XRCC6

Column: NIHMS377161-supplement-14.pdf-6-SNRPD2
Genes (25): BCAP31, CCT4, CCT8, CKB, CNOT1, CTSB, DNAJA1, EIF3F, EPAS1, EPRS1, H2AZ1, KARS1, NCOR1, NOP56, PLOD1, PSAP, PSMB1, PSMD4, RAP1B, RHOC, RNF114, S100A10, SCD, STRAP, ZNF207

Column: NIHMS377161-supplement-14.pdf-7-STAT1
Genes (20): AHCY, CCT3, COX6A1, DEK, EIF4A2, FKBP4, HLA-E, KTN1, OGA, PALLD, PHC2, PPM1G, RERE, RPL5, SRPRA, SSR1, TACC1, TAGLN2, TMED10, TRA2B

Column: NIHMS377161-supplement-14.pdf-8-HMGN1
Genes (23): ABLIM1, ACTA2, ACTR3, ANXA6, CCND2, CD59, CKAP4, HIF1A, HMGN1, IMMT, IPO7, MDH1, PDHA1, PPIB, PPT1, RPS20, SDCBP, SEC31A, SERPING1, SNX17, SSRP1, TRIM28, TSPAN3

Column: NIHMS377161-supplement-14.pdf-9-AARS
Genes (17): ANP32A, CD9, CD99, DSTN, DUSP1, EIF1AX, EIF5B, HADHB, HNRNPH1, JUP, LDHB, PAICS, PEDS1, PFKP, RAB6A, TGM2, TXNIP

Column: NIHMS377161-supplement-14.pdf-10-RAB6A
Genes (16): ANP32A, ARF4, DAP, HNRNPA0, KPNA2, MMP2, MYL9, PSMC2, PSMF1, RCN1, RPS29, SF3B1, SMARCC1, SON, STOM, USP9X

Column: NIHMS377161-supplement-14.pdf-11-RP11-94I2_2
Genes (11): ACLY, CDH1, CPE, CSE1L, GPX4, LGALS1, MGAT1, PGRMC1, SRSF7, THBS1, TUFM

Column: NIHMS377161-supplement-14.pdf-12-COX7C
Genes (22): ARCN1, ATP6V0E1, BHLHE40, CHD4, EIF2S1, GPNMB, HTRA1, IGFBP7, LRPAP1, MBNL1, MFN2, NFE2L2, NMT1, NUDC, PLP2, PUM1, RPL4, SSB, TERF2IP, TIMP3, UBA2, YBX3

Column: NIHMS377161-supplement-14.pdf-13-PITPNA
Genes (25): AMD1, ARIH2, ATP1B1, BAG6, BGN, CDIPT, CSTB, CTBP2, ILK, LGMN, NDUFB8, NUDCD3, PCNA, PITPNA, PPP1R7, PSMD1, RPL3, RPS3A, RRBP1, SEC31B, SRRM1, SYPL1, TARS1, TNFAIP1, TXNRD1

Column: NIHMS377161-supplement-14.pdf-14-SRP9
Genes (20): ANXA4, ARHGDIB, ATP5F1B, CCN1, CCT6A, DAB2, EIF4A3, EMP1, ENO2, ETS2, HNRNPAB, IFITM2, MOB1A, MYL12A, MYL12B, PRNP, PSMA2, SDC1, SH3BGRL, TOP2A

Column: NIHMS377161-supplement-14.pdf-15-ETS2
Genes (26): ANXA7, ARHGEF12, BAZ2A, CACYBP, COPB1, CRTAP, CST3, DHX15, ENC1, GTF3A, HNRNPF, ITGA5, IVNS1ABP, NHERF1, OAZ2, PLEC, PSMD3, SCP2, SF3A1, SGTA, SNRPC, STAT6, TMEM109, TPD52L2, TRAP1, VAMP3

Column: NIHMS377161-supplement-14.pdf-16-TRAM1
Genes (23): ATP6AP2, CAT, COL6A3, COPS6, DDX23, EIF4E, GSS, HSD17B4, JUNB, LRP10, MGST3, NAP1L4, NQO1, PSMB3, RUVBL2, SOX4, SQSTM1, TALDO1, TIA1, TRAM1, TTC1, VBP1, VIM

Column: NIHMS377161-supplement-14.pdf-17-RRM1
Genes (28): AAMP, AHSA1, APOD, ATP6V1F, CBX1, CTSC, DKC1, EIF4A1, G3BP1, IDH3B, IGFBP4, KHDRBS1, LAMB1, MYH11, PFDN1, PPP1R11, PRCP, PUM2, QSOX1, RCN2, RPA1, SNURF, TGFBI, TOMM70, TSN, UBE2N, USP7, ZFP36

Column: NIHMS377161-supplement-14.pdf-18-PSMA3
Genes (25): ACTG1, ANXA2, CLIC4, CLSTN1, COX7A2, DCTD, DDX39A, FHL1, GLB1, IRAK1, KDM5B, KRT18, LAMP1, MCM3, PABPN1, PODXL, RAE1, SAMM50, SAR1A, SEC23B, SFPQ, SNW1, SORD, TMX4, ZC3H15

Column: NIHMS377161-supplement-14.pdf-19-PHB2
Genes (28): ACP1, AP1G2, ARL1, BST2, CALD1, CPSF1, EIF2B1, FXR1, GPAA1, HSPG2, IER3, IFITM1, IFNGR2, ITGA6, JAK1, KDM3B, MBTPS1, NBL1, PACSIN2, PPP1R12A, RRAGA, RUVBL1, SCARB2, SMC4, SND1, TIMP1, TNC, UBE2L6

Column: NIHMS377161-supplement-14.pdf-20-AKAP1
Genes (24): ACIN1, AKAP1, API5, CCND3, CDC123, DNMT1, ELAVL1, GALNT1, LAPTM5, MRPL49, MYBL2, NIPSNAP1, PMPCB, PPP1R10, PSMA1, PSMD7, RANBP2, SGK1, SNX1, SRSF4, SRSF9, TOX4, TPD52, TPR

Column: NIHMS377161-supplement-14.pdf-21-NDUFS3
Genes (30): ADAR, ADNP, AEBP1, AIP, AZIN1, COX6C, DDX42, ECE1, EFCAB14, ELAC2, HEXA, JOSD1, LBR, LUM, MCM5, MYOF, NCAPD2, OSBP, POLR2B, RELA, RNASE1, RPA2, SAFB, SCAMP3, SLC29A1, SMG7, SNRPA, SRSF1, TBCD, WSB2

Column: NIHMS377161-supplement-14.pdf-22-TBCB
Genes (25): ATMIN, ATXN2L, CDC25B, COL3A1, EFEMP1, ENG, EPCAM, HDAC2, HSPB1, LIPA, LPCAT1, NET1, NIPSNAP2, PRKAB1, PRKAG1, RNF14, RTL8C, RYBP, SCCPDH, SH3BP5, SH3GL1, SRGN, TBC1D5, TIMM17A, USO1

Column: NIHMS377161-supplement-14.pdf-23-SRGN
Genes (29): ABCE1, AFF1, ARAF, B2M, CD55, CHMP1A, CKS1B, CYB5R3, DCN, DVL3, FARP1, GNG10, IL13RA1, IMPDH2, LRRC41, LRRFIP1, MCM6, NR3C1, PKP4, PLAT, PLK2, PON2, PPP2R5C, PRDX4, PSRC1, SLC20A1, SSR1, UBE2A, YY1

Column: NIHMS377161-supplement-14.pdf-24-CPD
Genes (26): ACAA2, ACSL1, ALCAM, ARPC1B, CAPZB, CCNC, CCT2, CIB1, CPD, DELE1, DYNLT1, EGFR, EXT1, FURIN, GNL2, HEXB, HNRNPDL, KIF5B, NASP, NDUFS2, PAPPA, PGM1, RBM6, RSU1, ST14, ST6GAL1

Column: NIHMS377161-supplement-14.pdf-25-PTPN12
Genes (21): ACAA1, ALDH3A2, CBX6, EXT2, HNRNPL, IDH3A, KPNA1, MAN2A2, NID1, OPTN, PLTP, SDHD, SEL1L, SFRP1, SMS, TJP1, TMEM184B, TWF2, UBE4A, WIPI2, ZMYM4

Column: NIHMS377161-supplement-14.pdf-26-NDUFAB1
Genes (27): ACTR1B, AREL1, ARHGAP1, ARL2BP, BIRC5, COX7B, CTSL, GOLGA3, IER2, LY6E, MCM2, NEDD9, NOC2L, NUP153, PAF1, PLIN3, PRP4K, RALB, SEC14L1, TJP2, TRAK2, TSPO, UBAC1, UQCR11, USF2, WWTR1, ZMYND11

Column: NIHMS377161-supplement-14.pdf-27-NUP62
Genes (26): AMFR, ARFGAP3, BLMH, CELF2, CSTF1, CUL4B, DKK3, FARSA, GAS7, KIF22, LAMA4, LSM3, MMS19, MVP, NFYC, NUP133, NUP214, NUP93, PLOD3, PRKCZ, PTBP1, SLC6A8, SRPK1, SUSD6, TMED5, TUBB3

Column: NIHMS377161-supplement-14.pdf-28-Unnamed_1
Genes (26): BMI1, CD2BP2, CHERP, CYB5R1, EIF3M, G6PD, GBP1, HSD17B10, LAMC2, NAE1, NNMT, NPTN, PARP4, PDGFRB, PLK1, PRPF3, PSMB4, RAB13, SIPA1L1, SLC16A1, STXBP1, TOMM40, TRIB1, TSPAN7, UQCRH, VPS72

Column: NIHMS377161-supplement-14.pdf-29-SERPINF1
Genes (28): BCR, CDKN1A, COL1A1, CSK, CSNK1E, CTSH, EHMT2, FABP5, FNDC3A, GGPS1, LAMTOR5, LYPLA2, MGP, MTOR, PAM, PKD1, PMF1, POLR2G, PPP2R2A, RER1, RSRC2, SMARCA5, STAG1, TACSTD2, TAP1, TRIM2, UBE2B, UNG

Column: NIHMS377161-supplement-14.pdf-30-TOR1A
Genes (26): ADAM9, BASP1, CBFB, COL1A2, CUX1, GNPDA1, HTT, ITGAV, LEPROT, MAML1, MARF1, NKTR, NSF, PISD, PSMD12, RAP1A, RGS2, SEC24C, SEC24D, SNX19, SPOCK1, SRF, TCEAL4, TCERG1, TCOF1, TRAM2

Column: NIHMS377161-supplement-14.pdf-31-USP1
Genes (25): AP3S1, CPSF6, CTSK, CYP1B1, DDX46, DECR1, DENND2B, DHX9, ERBB3, ERLIN1, GTF2H1, IDS, IGSF3, LPIN2, MPC2, NOTCH2, PCOLCE, PLSCR1, PPP3CA, PPP3CB, PRSS23, RXRA, USP1, YIF1A, ZER1

Column: NIHMS377161-supplement-14.pdf-32-IDH3G
Genes (26): ACADM, AFG3L2, ATG9A, CRIM1, CRMP1, CTCF, DHFR, DLG1, ELP1, GALE, HCFC1, HMGCR, IRF1, MAPK14, MAPRE2, MBD2, MLH1, PRSS8, RANBP1, SLC2A3, SMAD4, SNRPB2, SPOCK2, TBCC, VAMP8, VAPB

Column: NIHMS377161-supplement-14.pdf-33-GSTM3
Genes (26): ADAM10, AK1, APPBP2, ARL3, CHTOP, CRABP2, CTPS1, ENSA, EPS8, HMGN4, ICAM1, LEPROTL1, MECP2, MED14, MYLK, NDST1, NFX1, PDK2, PLOD2, RNF103, S100A13, SERPINE1, SLC30A9, SNRPD3, TOPBP1, TRRAP

Column: NIHMS377161-supplement-14.pdf-34-TNFAIP3
Genes (26): ATF3, AXL, BMP1, CCNB2, DPM1, FASTK, ITPR2, LMO7, LPGAT1, MANF, NUDT21, PDXK, PEX11B, PSMB10, RBM15B, RNMT, SERTAD2, SLC39A7, SNRPD1, STK17A, TMEM63A, TNFAIP3, UBTF, UMPS, USP4, WIPF1

Column: NIHMS377161-supplement-14.pdf-35-FMOD
Genes (21): CAD, CKMT1B, FOXO1, GPC1, LIG1, LSM4, LTBP1, P4HA2, PALM2AKAP2, PHKB, PKIG, PRKACB, PRORP, PSMD6, PTPN1, R3HDM1, ROCK2, SLC20A2, SLC7A8, SYNE2, TES

Column: NIHMS377161-supplement-14.pdf-36-CASP3
Genes (30): AHR, CCNG2, CLDN7, DNTTIP2, DRG1, ELOA, FBN1, FOSB, HMGCL, INPP1, INPP5K, LPP, MMP14, NDUFA7, NNT, PIEZO1, PLCG1, PPP6R2, SLC25A4, SLC37A4, SPINT1, STAMBP, STIM1, SYNPO, TARBP1, TOM1, TRIOBP, TXNL4A, VAMP7, ZMYM2

Column: NIHMS377161-supplement-14.pdf-37-TXNL4A
Genes (27): ANPEP, CDC20, CDC23, CTSS, CXCL8, CYTH1, DENND4B, DNAJB12, E2F1, EPHB4, FAH, FUCA1, LSM5, MAP7, PBX2, PER1, POP4, PPP2R1B, SDC3, SIRPA, SP100, SRSF3, TAF15, TRAF4, U2AF1, UNC13B, WFS1

Column: NIHMS377161-supplement-14.pdf-38-MSH6
Genes (30): ACOT2, ADAM12, ADM, ARFGEF1, ARNT2, BIN1, BTBD3, C7, CAPN6, CREBZF, DYRK2, FBLN1, FHL2, GCLC, GYPC, HCLS1, HK2, IL1R1, MOB4, MPP1, NAGA, NBAS, PLAGL2, PYGL, RHOBTB3, RRP7A, SOX9, STK38, UBE2C, YES1

Column: NIHMS377161-supplement-14.pdf-39-FBLN1
Genes (28): AMOTL2, BCAM, BCAS2, CHSY1, CYBA, ECD, INPP5A, LAMP2, LOXL2, LTBR, LYPLA1, NAA10, NDUFS1, NINJ1, PAPSS2, PIAS3, POLD4, PRDM2, PTPRN2, RABGAP1L, RNASEH2A, SKIC3, SSX2IP, STAT5A, STK10, TCTA, TIMELESS, UROS

Column: NIHMS377161-supplement-14.pdf-40-MDC1
Genes (27): ANXA8L1, BMS1, CAV1, CDYL, CSF1R, FBLN5, FECH, FUBP1, HTRA2, KLHL21, MDC1, MGAT2, MTIF2, MYO1E, NELFA, PAN2, PPM1F, PRPF19, SEMA3B, SLC11A2, SMAD2, TGFB1, THBS2, TIMM44, TP53BP2, TRAPPC12, ZNRD2

Column: NIHMS377161-supplement-14.pdf-41-SLC11A2
Genes (27): AKAP11, BCL6, CFDP1, DAPK1, FXR2, GLS, IFIT1, IMPA2, KIAA0040, KIF5C, MAP1A, PDGFRA, RABAC1, RGP1, RHOG, RNF8, SEC61B, SETDB1, SLC11A2, SLC33A1, SPAG5, SPTLC2, TBP, TIMP2, TRIM14, VPS35L, WTAP

Column: NIHMS377161-supplement-14.pdf-42-TFAM
Genes (23): ABCB6, ABCC4, ALDH1A3, APRT, ATXN1, CLK2, DOCK1, ESRRA, FBN2, GATM, IL4R, KDM4A, KRR1, MTMR2, PAFAH1B3, RASSF2, RFC5, RFK, S100A4, ST3GAL5, TFAM, TLE1, UPP1

Column: NIHMS377161-supplement-14.pdf-43-NOTCH3
Genes (24): ATP1A2, BAMBI, CDH3, DFFA, DMTF1, DYNLT3, EDEM1, GBE1, HPS1, HS2ST1, IRF2, JARID2, LAD1, LMAN1, LMNB1, NSMAF, PDLIM5, RNF44, SAFB2, SCAF8, TGIF1, UBA7, VPS11, ZNF24

Column: NIHMS377161-supplement-14.pdf-44-SNRPE
Genes (26): ADNP2, CAV2, CEBPZ, COL5A1, DHX8, DUSP14, ETV5, EZH2, INPP5D, ITGB1BP1, KIFAP3, MAD2L1, MBD1, MMP15, MTF2, MYCBP, ORC4, PHYH, POLG, PPP2R5E, PSD4, PTPRM, RBBP8, SLC25A12, STX5, TIMM17B

Column: NIHMS377161-supplement-14.pdf-45-PDLIM7
Genes (28): APOE, ARRB2, CCNA2, CD53, CDC40, DGKA, FAM8A1, GALNT3, GOLGA1, HES1, KIF3C, LMNA, LZTR1, MMD, MTHFS, NELL2, PCF11, PDCD6, POLD1, PPL, PSG3, PSMA4, RBP1, RPS6KA1, SATB1, SOCS2, TMPO, TPP2

Column: NIHMS377161-supplement-14.pdf-46-MME
Genes (26): ADGRL1, ATOX1, CBY1, CDH2, CEP57, COL15A1, CTDSP2, EIF3B, ELF4, EML3, IQGAP2, MED1, MME, MPV17, OCRL, PMM1, PRAF2, PSMD5, RPP30, SCNN1A, SEMA4G, SPR, STC2, STX7, TERF1, TPBG

Column: NIHMS377161-supplement-14.pdf-47-RCAN2
Genes (27): ADIRF, AFAP1, BPGM, CPQ, CUL7, EIF4A1, EPHA2, FANCG, GCDH, KLF9, LOXL1, LPL, LYST, MAP4K5, MET, MNAT1, PPP6C, PRPSAP2, PTPN18, PTTG1, SEMA4D, SNTA1, SORL1, STX4, TRAPPC3, TRIM38, UPF2

Column: NIHMS377161-supplement-14.pdf-48-RABGGTA
Genes (28): AKAP17A, ALDH5A1, ARL4D, BYSL, CD2AP, COG5, CPT1A, ELK1, FCHSD2, FGFR2, FSTL3, GPRC5B, IFIT5, IGF1R, INPP5F, NDUFB5, NDUFS6, NFIL3, PLXNA3, POLB, SKP2, TERF2, TFDP2, TRIM38, UNC50, VPS26C, ZEB2, ZNF516

Column: NIHMS377161-supplement-14.pdf-49-COIL
Genes (30): COIL, COX5A, CTSF, CXCL12, DGAT1, DHX16, DIO2, E2F3, FAN1, FRZB, FZD7, GNS, GSDME, HMOX1, MPG, NUCB2, PKD2, POLR2D, PRKAR2B, RFC2, RREB1, TARBP2, TBCA, TG, TMED1, TRIM13, TTLL4, TUBGCP3, VEGFB, XRCC1

Column: NIHMS377161-supplement-14.pdf-50-ZNF263
Genes (26): ADCY7, ARHGEF17, BUB1B, CTSO, DEXI, DLGAP5, DPP4, EMP3, ERCC1, GADD45A, GCA, HMGB3, LLGL2, LMOD1, MPHOSPH6, PDE4B, PPFIBP1, PPRC1, PUM3, RARA, SKIC2, STS, TBCE, TCF4, TDG, UTP18

Column: NIHMS377161-supplement-14.pdf-51-STS
Genes (27): BCL7A, BLVRA, BRD3, C17orf75, CD302, CDC42BPA, DDX28, DNAJB4, ELF2, FANCA, GPKOW, GUCY1B1, HBEGF, IGF2BP3, MRPS14, NSUN5, PCYOX1, POLRMT, RGS3, RPS6KB2, SEMA3C, SLC25A13, SLIT3, SNRPF, TPD52L1, VSNL1, WIPI1

Column: NIHMS377161-supplement-14.pdf-52-TGOLN2
Genes (30): ACTA1, ACTN2, ADARB1, BLZF1, COX10, COX17, DAPK3, FBLN2, IGFBP6, IRF9, KAT2B, KIF1A, LRRC32, MAP3K5, MAPRE3, NLE1, PCCA, PDIA5, RPS6KA3, SCG5, SENP3, SMN2, TGOLN2, TRIM32, USP46, VCAM1, VHL, VRK1, WDR47, WFDC2

Column: NIHMS377161-supplement-14.pdf-53-TUBG2
Genes (29): ACVR1, ARG2, ARHGAP29, ATF6, BTN2A1, CA12, CLDN3, CNN1, CSTF3, CXADR, DNASE1L1, E2F6, GCLM, HPGD, KDR, LYRM1, MMP9, MRPL12, NDST2, NEBL, NMI, NR1H3, NT5E, PCDH1, PPP1R26, RAP1GAP, SLC4A4, SLC9A6, VASH1

Column: NIHMS377161-supplement-14.pdf-54-CDC6
Genes (26): ABCD4, BCAR3, CASP9, CDC6, CEBPD, CELSR2, CFAP410, CHAF1A, ETHE1, KDELR3, KDM6A, KRAS, LPAR1, ME1, PAWR, PTEN, PURA, QPRT, RFC4, SPRY2, STBD1, SYT1, TCEAL1, WWP2, ZNF212, ZWINT

Column: NIHMS377161-supplement-14.pdf-55-ME1
Genes (29): ADK, AGAP1, AURKA, CEP104, CLN5, FRY, GNG11, HNMT, LIG3, MAP3K4, MEIS1, NDUFAF1, NFYA, NID2, NRCAM, P3H4, PBX3, PLAAT4, PREP, PRKX, RFC3, SLC5A6, SMARCD3, SNAPC2, STK3, TESK1, THOC1, TPM2, TYROBP

Column: NIHMS377161-supplement-14.pdf-56-RFC3
Genes (29): AKR1C1, BTD, CDKN2C, CDO1, CHKB, CKS2, COL7A1, CPOX, EMILIN1, FILIP1L, GPR137B, GRK3, GSTM4, IFNAR1, IMPDH1, KLHL20, MFNG, MZF1, NDC80, PDE2A, RAD51AP1, RALGPS1, RBM14, RRP9, RUNX3, TCIRG1, TPST1, TUBB2A, ZBTB43

Column: NIHMS377161-supplement-14.pdf-57-PDGFB
Genes (30): ACOX3, APOBEC3G, CEP164, CHKA, DBF4, DCTN3, FLI1, GCH1, GLIPR1, GMFG, GNA11, GULP1, IQCE, MNT, PCYT1A, PPIH, PRELP, PSMC1, PTPN13, RAB32, RLF, RNGTT, RTN2, SLC31A2, SMC2, STAU2, TK2, TMEM243, ZC3H14, ZNF195

Column: NIHMS377161-supplement-14.pdf-58-VDR
Genes (27): AMT, CHD1, CHGB, CHKA, CPT2, CTIF, EDNRB, FADS3, FARS2, LOX, PIK3C3, PIM2, PMAIP1, PPP1R3C, PSMB9, RGS14, S100A2, SGSH, SKI, SORBS2, STK11, SYNGR1, TEAD4, TK2, VDR, VPS37A, ZNF518A

Column: NIHMS377161-supplement-14.pdf-59-PROM1
Genes (25): AGA, ATP1B2, CD151, CLSTN3, COL16A1, DCAF1, DHX30, F3, FLRT2, GOLIM4, GTF3C2, GTSE1, KLF7, NAGLU, NEO1, NPR2, RASSF1, RGS10, RGS4, SEC23A, SLCO2A1, TECPR2, TMC6, TMEM187, ZNF202

Column: NIHMS377161-supplement-14.pdf-60-VPRBP
Genes (28): ALOX5, APOA1, APOC1, ARHGAP4, ARSA, CAMK1, EIF1AY, FGF2, FGFR3, FOLR1, FZD1, GAS1, GRK5, GSTM2, KCNN4, KIF11, KIF21B, LCAT, LRP3, MRPL57, NEFH, PLA2G15, PLEKHO2, POLA2, SLC2A5, TRAF2, TRIM24, ZNF84

Column: NIHMS377161-supplement-14.pdf-61-CSTF2
Genes (25): ADCY9, AGTPBP1, CA12, CD44, CDC7, CLDN5, DOLK, DPH2, EDNRA, ELMO1, ENO3, EVPL, GAP43, GEM, INA, MMP1, MYO5A, OSTF1, PC, PIK3C2B, PPIC, PTPRZ1, RABIF, SNCA, TOM1L1

Column: NIHMS377161-supplement-14.pdf-62-NAP1L1
Genes (30): BRCA1, CD22, CILK1, COX7A1, CROT, CXCL10, DKK1, EEF1A2, EPHB3, EXO1, FGFR4, GABRE, GSTM1, HPS5, IFT38, IKBKE, IRF4, KIAA0513, KLK3, L1CAM, LSM7, MMP19, PIN4, PPIP5K1, PPP1R3D, RAD54L, REST, SEC14L2, TOX, VTN

Column: NIHMS377161-supplement-14.pdf-63-CCL21
Genes (29): ANKRD6, ASL, CCDC85B, CCP110, CD52, CDH5, DPYD, GFER, HOMER3, ICAM2, IRS1, ITGB3, KCNK1, LTBP2, ME3, NEK2, NPR1, NRF1, PARVB, PLCG2, PPP2R5B, RAPGEF5, RNF24, RPS6KA5, SERPINB2, SGCE, TRA2A, TROAP, UCHL3

Column: NIHMS377161-supplement-14.pdf-64-HHEX
Genes (29): ABCA8, BICD1, CDC25A, CDC42EP1, CDH13, CHGA, CNKSR1, COL9A3, CSPG4, DSC2, IFIT3, KIAA0753, KLK6, KRT15, MYH7, NAP1L3, NFE2L3, PANX1, PDE4A, PICK1, PTGS2, RIMS3, SCN3B, SLC29A2, STOML1, STX8, TAGLN3, TGFBR3, WDHD1

Column: NIHMS377161-supplement-14.pdf-65-PARP2
Genes (25): BTN3A3, C2CD2L, CACNA2D2, CCNF, CHAF1B, DHRS12, ESPL1, FAS, FEN1, HLA-F, HOXB7, IFNAR2, IL11RA, MLF1, NAV3, RAD9A, RXYLT1, SMAD7, TAP2, THBS4, TTF1, TTK, USP6NL, VSIG4, ZBED4

Column: NIHMS377161-supplement-14.pdf-66-FOLR2
Genes (30): APAF1, B3GNT3, BCL3, BMPR1A, EEA1, EEF1E1, GCHFR, GLDC, IL6ST, JADE3, LCK, MGMT, MRPL58, MSLN, MTERF1, MTMR9, MUC4, ORC2, P3H3, PDPN, PEX1, PLK4, POLA1, POP5, PSG5, PTGER4, RPS6KA2, TAOK2, TCFL5, ZNF646

Column: NIHMS377161-supplement-14.pdf-67-SOX11
Genes (27): C6orf47, CDK5R1, CTNS, DDX10, E2F1, EMP2, FGB, GPC4, ICAM3, INHBA, ITGB4, MLLT3, MX2, PLK3, PLN, PTPRCAP, RAB3A, RAMP1, RASSF7, SLC10A3, SLC67A1, SOX11, SRPX, SSPN, TNFRSF11B, TOP6BL, VAMP5

Column: NIHMS377161-supplement-14.pdf-68-GPD1
Genes (27): ARL4A, AUH, CD79A, CENPE, CIB2, CTDP1, DDX3Y, EFNB3, FABP7, FOXN3, GNE, GPR162, HAGH, IDUA, ITGA2, KIT, LSM6, MAP3K8, MAPK8IP2, MBNL2, NEB, NMT2, ORM1, PRIM1, RAD51, SLC26A1, TRO

Column: NIHMS377161-supplement-14.pdf-69-IDUA
Genes (25): AOX1, ARID4A, BCAP29, CLEC11A, EFNA4, EXOSC9, FGF1, FGF13, HSPE1, IL1B, LAMA2, MAMLD1, MAN2A1, NAGPA, NEFM, ORC1, PLCE1, PTGS1, SERPINF2, SGCB, SLC26A2, TMEFF1, TMPRSS2, VRK2, ZBTB1

Column: NIHMS377161-supplement-14.pdf-70-NUFIP1
Genes (27): ADAM8, APBA3, CD40, CD58, CDC25C, CELSR3, CLTB, DDR2, FANCC, FPGT, GNG4, ITGB3BP, LRRN2, NUFIP1, PEX11A, PLS1, PTPN4, QPCT, RBBP6, RNASE4, RP2, SMAD5, SPINK5, SPTBN2, STAT2, TNNI1, ZSCAN9

Column: NIHMS377161-supplement-14.pdf-71-LOC644732
Genes (31): ACAP1, ADD2, ANOS1, ATP7A, BCL10, CLEC3B, COCH, DOP1B, FCN1, GALK2, GPSM2, HGD, IL6, INHBB, KCNH2, KIF20B, LIF, PARD6A, PBX1, PER2, PITRM1, PLD1, PRH2, RNF2, SCO2, SLC16A4, SOD3, STK17B, SURF2, ZBTB39, ZNF174

Column: NIHMS377161-supplement-14.pdf-72-GTPBP1
Genes (27): APC2, BARD1, BMP2, CLDN10, DYNC1I1, EHD2, FBXO46, FGL1, FKTN, FYB1, GAD1, GLRB, GTPBP1, HNF1B, HNRNPA2B1, LRP8, PHYHIP, PRDM2, RCE1, SLC15A2, SMPDL3B, SNTB2, SPI1, STIL, TFAP2C, TMSB15A, URB2

Column: NIHMS377161-supplement-14.pdf-73-CRABP1
Genes (29): AAK1, ACAT1, ACHE, ACOX2, AGTR1, ARHGAP44, ATP2B4, CBR3, CFD, CHEK1, DAG1, DBT, FOSL2, GGCX, INPP4B, ITGBL1, MDFI, MLLT10, PEBP1, PFDN4, PLAG1, RECK, SEMA5A, SERPINI1, SH2B2, SMAD3, USP13, ZBTB20, ZNF211

Column: NIHMS377161-supplement-14.pdf-74-NPY1R
Genes (30): AVIL, CD3E, CORO2A, CRYM, ETFDH, FOXO4, GCNT1, GEMIN4, GLS2, HAPLN1, HPCA, HS3ST1, IRF5, NPAS2, PCDH7, PDE10A, PIGB, PLAU, PPP1R1A, PRSS12, RUNX1T1, SCN1B, SCNN1B, SCRG1, SRPX2, TESK2, UGP2, VAV2, VIL1, ZNF175

Column: NIHMS377161-supplement-14.pdf-75-RRAGB
Genes (31): ABHD2, ANGPT1, AQP9, BABAM2, BMP1, CPA1, CSRP3, DIAPH2, GSPT2, HOXD9, HRH1, KCTD17, LRP6, MSX2, NOS3, OLFM1, PCP4, PDE9A, PSG7, PYGM, ROR2, RPP38, SMURF2, SNX7, STEAP1, SYT17, TAGLN, TNFSF12, TRAF1, TRAIP, TYK2

Column: NIHMS377161-supplement-14.pdf-76-KCNA6
Genes (32): ACAN, ALDH3A1, ALDH3B1, AP3B2, ASB9, ATP6V0A2, B9D1, CALB1, CDS1, CNTRL, CRH, DENND4C, F10, FGA, GAL3ST1, IL17RA, MAP2K6, MEOX1, MMP10, PCDH17, PHTF1, PIP5K1B, PRIM2, SCGN, SH3GL3, SNRPG, SYNGR3, TNNT3, TRADD, TTLL1, WNT2, XPA

Column: NIHMS377161-supplement-14.pdf-77-LRP2
Genes (16): ATP5F1C, ITGB7, PCDHGA1, PCDHGA2, PCDHGA3, PCDHGA4, PCDHGA5, PCDHGA6, PCDHGA7, PCDHGA8, PCDHGA9, PCDHGB1, PCDHGB2, POMC, PTPRD, ZMYND10

Column: NIHMS377161-supplement-14.pdf-78-GFRA2
Genes (31): ABLIM3, ARVCF, BIK, BLM, BPHL, CBLN1, CD1D, CD8A, DDX18, DUS4L, DUSP9, F12, F2, F8, FAM50B, FGF7, GSTM5, KCNQ2, NOVA1, NRXN3, OGG1, OSMR, PGAM2, RAMP2, SKAP1, SLC27A2, TCAP, TCP11L1, TNK1, VPS9D1, ZNF107

Column: NIHMS377161-supplement-14.pdf-79-IL7R
Genes (30): ARID3A, ASPH, BDKRB2, CDK5R2, CPA4, CRAT, FCN3, GABRB3, GREB1, GRM3, HSPB2, JAK2, MMP3, NGFR, NME6, PDE4DIP, PLGLB2, POLG2, PRKD1, RASGRP3, RET, ROM1, ROR1, SIX1, SLC14A1, SPIB, TMED9, TULP3, ZBTB7B, ZNF74

Column: NIHMS377161-supplement-14.pdf-80-ITGA4
Genes (27): ADORA2B, CCNA1, CGREF1, FOXF1, FOXJ1, GPA33, GRIN1, GTF2E1, HK3, ITGA4, JAKMIP2, LRIG2, MICA, MICB, MYH3, NFATC4, NOLC1, PAK2, PLCL1, POLE2, PPM1E, PSIP1, PSMC3IP, PTH1R, SETBP1, SLC22A4, ZNF443

Column: NIHMS377161-supplement-14.pdf-81-DNAJA3
Genes (28): AADAC, ACTL6B, ADGRG2, AK2, ARHGAP8, BATF, CASP1, CCDC22, CTRB2, CYP3A4, EPHA1, H4C3, IL15, IQCB1, KCNS3, LEFTY2, MERTK, MOG, NMU, NPY, PRRX1, RBM19, S100A3, SLC38A3, TAF13, TNFAIP6, WNT5A, ZNF426

Column: NIHMS377161-supplement-14.pdf-82-SERPINB8
Genes (30): ACADL, ATP2C2, CSNK2A1, CTH, DISC1, ECM2, ELK3, EPHA4, FUT1, GINS1, GNB3, GUCA1A, HFE, HMGA1, KYAT1, MAPK12, PPIL2, RAB33A, RNH1, SELP, SLBP, SLC24A1, SNRPA1, SNURF, SOX15, SPN, SRSF10, STAT4, TPM1, ZNF91

Column: NIHMS377161-supplement-14.pdf-83-ADRA2C
Genes (31): ABCC2, AGAP2, ANXA11, APOBEC2, ARHGAP6, ARSB, CDSN, CLCA2, CNBP, CRYBB1, FZD5, GABPB1, GJB5, HOXC4, IL13RA2, IL3RA, MAB21L1, MAGI1, PI4KB, PTGIR, PTX3, RHAG, RIMS2, SCML2, SYT5, TPPP, XAF1, ZC3H7B, ZNF134, ZNF135, ZNF623

Column: NIHMS377161-supplement-14.pdf-84-GRB14
Genes (32): ARHGAP22, B4GALT6, BLK, CCDC9, CLTB, CRIPTO3, CST1, EDA, EGF, FOXD1, GPLD1, HOXA4, IVNS1ABP, LEFTY1, LHX1, LY6D, MAP3K13, MAP4K1, MATK, MICB, NALF2, NRG1, NTS, P2RY2, PLA2G7, PRELID3A, PROC, PTAFR, PTHLH, SPINK1, SRPK3, WNT10B

Column: NIHMS377161-supplement-14.pdf-85-LECT1
Genes (28): ANK3, BDNF, CACNG3, CDH15, CDX2, CFP, CPLX2, DAPK2, ELAVL3, EXTL1, FER, FOXF2, GALNS, GNAL, HSPB3, IDS, IFI16, KIF14, KNTC1, LGALS7B, MSI1, PDE3A, PDK3, PON1, RARRES1, SPINK2, TIAM1, TNNI2

Column: NIHMS377161-supplement-14.pdf-86-ASAP2
Genes (28): AKR7A3, B4GALNT1, CELA2A, CYP26A1, DBH, DLGAP1, ETV1, F2RL1, GABRA5, HINFP, ITGA2B, LIN7A, MBTPS2, METTL13, MIS18BP1, MPPED1, NAPA, NDRG2, PLXNC1, PRMT1, PTK6, RCC1, S1PR4, SERPINB7, TBC1D9B, TLE3, ZNF205, ZNF365

Column: NIHMS377161-supplement-14.pdf-87-PML
Genes (26): ABAT, ADGRG1, AIM2, BNC1, CD70, CHRNA5, CYP4F12, DPF1, EFEMP2, KLKB1, LY96, MAP4K4, MIA, MRAS, NUP155, PPEF1, PTP4A3, RAB30, SIM2, SIX2, SMARCA2, SMN1, SUPT3H, TBXT, THUMPD1, TNP1

Column: NIHMS377161-supplement-14.pdf-88-MKRN3
Genes (12): ADAM22, ADAMTSL2, CST6, DKK4, GDF5, GRAP, HTR2B, INS, PDE6A, PTGER2, SSX1, USP9Y

Column: NIHMS377161-supplement-14.pdf-89-GLI1
Genes (28): CPSF4, EPB41L3, FOXN2, GAD1, GLRX, GPR143, GRTP1, IGLL1, IL7, IQCC, KDM5D, LMO1, MYOD1, NPAS1, NTF3, POLR3G, PTPN6, RIPOR2, SCAMP1, SEPTIN5, TFE3, TULP1, UMOD, UPK3B, XK, ZMYM5, ZNF165, ZNF43

Column: NIHMS377161-supplement-14.pdf-90-SYNGR4
Genes (30): ADD2, APOC4, ASMT, BMP1, CCDC181, CRYBB2, DGKI, DNAJC4, EDN2, ERBB4, F2RL2, FGF4, FKBP6, GRIA3, HOXC11, ITGA10, KCNA5, KCNJ2, LPAR2, MPPE1, NPPB, PAX5, PCYT1B, PDE4C, PDE5A, POU2F1, RBMS3, SEMA3A, TNFRSF8, UPK3A

Column: NIHMS377161-supplement-14.pdf-91-HNRNPA3P1
Genes (23): ACYP2, AGFG2, ALX1, ARHGDIG, CDH4, CELF3, CRYBA4, CTF1, EPHA7, FKBP1B, GCKR, HOXA7, HOXC6, HRK, LILRB5, MIOS, NGF, OXTR, SIM1, STARD8, TRPV6, ZNF254, ZNF430

Column: NIHMS377161-supplement-14.pdf-92-PDIA2
Genes (28): ACTN3, ADGRL2, APOA4, BAAT, BRME1, CFHR2, CH25H, CXCR6, DCC, ELK4, EXOG, GNG7, HSPH1, HTR6, KRT34, LTA, MATN1, NFIC, NFRKB, PAGE1, PCDH8, PMCH, PPFIA2, SALL1, TGFBR1, ZNF124, ZNF141, ZNF253

Column: NIHMS377161-supplement-14.pdf-93-SCN4A
Genes (28): ACO1, AKAP4, ALDH1A2, BCL2, CCR6, CDKL2, CDKN2A, CELA2B, CLCNKB, CSF1, CSRP2, CXCR2, DMAC2L, FGF18, GABRA2, GJC2, GUCA2A, HDC, KITLG, MASP2, MMP16, PI4KA, PLAGL1, POU3F2, PPP3CC, SLC16A7, SLC6A11, SLC8A1

Column: NIHMS377161-supplement-14.pdf-94-GAGE8
Genes (7): CHM, GNB5, LILRB1, LTK, MAPK6, MATN4, PRKG1

Column: NIHMS377161-supplement-14.pdf-95-HNRNPH3
Genes (32): ALPK1, ATP4A, BPTF, CA5B, CACNA1B, CASP7, CDH11, CDK3, CNTN6, DDR1, DLX2, DZIP3, GGT1, GLMN, GPR19, H2AC11, HMMR, ISLR, LIMS1, MITF, NR1I2, PTGFR, RBMXL2, SLC18A3, TBX5, TERT, TLX1, TNIP1, TONSL, ZFP69B, ZIC3, ZMYND8

Column: NIHMS377161-supplement-14.pdf-96-GRM5
Genes (29): ABCB9, ACSL1, ASPH, ATP5ME, CALM2, CD209, CTAG2, DEFA4, DOC2B, EPO, ERCC6, EYA4, GABRB2, HAS1, HTR2C, KDELR3, LIG3, LTB, MBP, MMP25, MYOG, PDE1C, RIPPLY3, SPAG11B, TCF15, TGFBR2, VAMP4, VCX2, ZNF343

Column: NIHMS377161-supplement-14.pdf-97-HMX1
Genes (30): ATP12A, CAMKK2, DDO, DEGS1, EDIL3, ENTPD2, FXYD2, GALNT10, GK, IBSP, IL15RA, LY6G6D, MGAT4C, NFATC3, NKX2-8, NOVA1, NPY5R, PLA2R1, POFUT2, POU6F2, PPP1R2C, PTGES, RAC2, RS1, SLC30A4, SLC35A2, SMTN, TNFSF4, USP34, VENTX

Column: NIHMS377161-supplement-14.pdf-98-GLRA2
Genes (28): AQP1, ATP5MC3, ATP5MG, BDKRB1, CA7, CAND1, CAST, CD46, CRYGC, FABP2, GADD45B, GLRX3, GOLGA6A, HTR4, IL4, LAMC2, MEIS2, MR1, MS4A2, MSL3, PITX2, SFRP5, SHH, SLC28A1, SYK, TBXA2R, TP53TG5, ZMYM3

Column: NIHMS377161-supplement-14.pdf-99-Unnamed_1
Genes (27): ABCF2, ARTN, BEST1, BMP1, CASP8, CMKLR1, CREM, CRYBB3, CXCR3, CYP1A2, DDX3X, FOXH1, MUSK, NPHS1, ONECUT2, PDCD1, POU3F4, SH3PXD2A, SLC4A7, SYNJ1, TANK, TFCP2, TNFRSF1A, TNPO1, WNT8B, WSCD2, XRCC2

Column: NIHMS377161-supplement-14.pdf-100-ZFHX2
Genes (31): ARSD, ATOSB, ATP6AP1, CABP2, DLG3, GAS7, GORASP2, HIPK3, HUWE1, IFNW1, KRT12, LRP2BP, MUTYH, NCOR2, NINL, NLGN4Y, NR6A1, OPRD1, PKP2, POLQ, PRMT8, PROS1, PSG9, PSMD9, RAB1A, RBCK1, RBPJ, RNF125, S100A5, SEC13, ZNF711

Column: NIHMS377161-supplement-14.pdf-101-PTK2
Genes (28): AVP, BAIAP2, BMP8B, CASC3, CCL17, CCL22, CENPF, DLEC1, EVX1, FBLN1, FGFR1, FLNC, GP5, HLCS, HTR7, ID3, LILRA1, LNPEP, NAALADL1, NVL, PPP1R8, RBPMS, RNPS1, SNCA, SPIN2A, TFR2, TNFSF14, ZFX

Column: NIHMS377161-supplement-14.pdf-102-PLAGL1
Genes (29): ACOT7, ADARB1, ADD1, AGTR1, AMPD3, ANK3, ARHGEF16, ARPC2, CAPN11, CD8B, CDC14B, CSNK1D, DNAH9, ESRRG, GRK1, H1-6, HCK, HMGA2, ICA1, IL5, LAPTM4B, NEUROG3, NR4A3, PRKCB, RFC1, SP110, STAG2, ZFHX3, ZNF157

Column: NIHMS377161-supplement-14.pdf-103-NAB1
Genes (26): AURKA, AVPR2, DGKD, DOHH, EHD1, HERC4, LAIR1, LAS1L, MAN1A1, MGAT3, MKRN1, NDEL1, PAIP1, PSG2, PSG6, PTGIS, REV3L, SEMA6C, SOCS5, ST8SIA3, TACR1, TTLL5, UTY, YJU2B, ZNF611, ZNF93

Column: NIHMS377161-supplement-14.pdf-105-GAGE7
Genes (18): ABCC3, C4BPB, DDX11, DLX4, DUX1, EPPK1, H4C2, IL1A, JADE2, KIR2DS1, LSR, MAS1, MYH13, PRSS16, PSG4, SLIT1, STAM2, TRAPPC10

Column: NIHMS377161-supplement-14.pdf-106-FGFR2
Genes (21): ADAM28, BMP3, CABP1, CACNA1I, CSHL1, FGF1, FOXE1, GAGE12F, GAGE12G, GGT1, NRG1, OR7A5, PITX3, POU5F1B, PSG1, PTPRH, RANBP3, SF1, TNFAIP8, TRAF3, ZNF695

Column: NIHMS377161-supplement-14.pdf-107-ST3GAL1
Genes (30): BRCA2, CAPZA1, CIAPIN1, CSH2, DTNA, ESM1, FGF5, GCDH, GLP1R, GRAP2, GRK4, HOXB3, ING1, KCNJ5, MEF2A, MID2, MMP24, NR2E3, P2RX3, P2RY6, PCDH11X, POLR3D, POU3F1, RARB, RCAN1, RING1, SGPL1, SP110, SUPT6H, TBPL1

Column: NIHMS377161-supplement-14.pdf-108-CACNA1E
Genes (24): AFDN, BCL2L11, CFLAR, CLCN1, CLDN6, CPQ, CR1, DNAJC3, FGF8, FUT2, GRIK4, H1-4, H2BC9, H3C8, KCNE1, LGALS2, LRP8, NEUROG1, OR2J2, PCDHB11, PPARG, PTCH1, SHOX2, TFAM

Column: NIHMS377161-supplement-14.pdf-109-PDX1
Genes (18): CD1E, EZR, FLNB, H3C2, H3C3, H4C11, H4C12, HOXA3, HUWE1, KCNA10, NTRK1, PCBP1, PDE3B, PTP4A2, SAA2, SOX14, SSX4B, TRPC7

Column: NIHMS377161-supplement-14.pdf-110-EZR
Genes (26): ACTN1, ARPC2, CAPN2, CCT5, CD164, CD24, CLIC1, COPA, CS, EID1, EIF3B, EIF3E, HADHA, HSPA8, NONO, PA2G4, PARP1, PPP2CA, PRDX1, PRKDC, RAC1, SERINC1, SRSF3, TTC3, VCP, XRCC5

Column: NIHMS377161-supplement-14.pdf-111-EIF5
Genes (19): ATIC, ATP5MG, ATP6V1G1, C1S, CDC42, CTDSP2, FLOT1, HLA-B, HNRNPR, HSPH1, NAP1L1, NAPA, NCSTN, RAB1A, RAB2A, SAP18, SUMO2, SUMO4, TSC22D3

Column: NIHMS377161-supplement-14.pdf-112-HNRNPR
Genes (23): CAVIN1, CCNG1, CD46, CHD3, CLU, DDR1, EIF4EBP2, EIF4EBP3, FSTL1, LAPTM4B, LTA4H, MAP1LC3B, MCM7, MRPL3, PRORP, PSMB5, PSMD11, RPL22, SMARCA4, SRP72, SRSF6, TCP1, XPO1

Column: NIHMS377161-supplement-14.pdf-113-HMGB2
Genes (25): ADH5, ATP5F1C, CAND1, CDK16, COMT, CSNK1A1, CTNND1, G3BP2, GORASP2, HLA-C, HSPA4, LUC7L3, PAK2, PSMB6, PTK2, REEP5, SNRPB, SRSF1, STK24, SUPT6H, TAPBP, THY1, TMED3, TXN, UBR5

Column: NIHMS377161-supplement-14.pdf-114-UBR5
Genes (24): ALDH7A1, BSCL2, C1QBP, CAST, CNP, CYCS, DDX18, DUT, GGA2, ID1, ILF3, LARP4B, LGALS3, LGALS8, NCOR2, PLXNB2, RPS28, SEPHS1, SLC1A5, SRI, STAU1, TGFBR2, TOP1, UQCRFS1

Column: NIHMS377161-supplement-14.pdf-115-KLF6
Genes (25): ANAPC13, CALCOCO1, CIAPIN1, COPS7A, CRIP2, ESD, HNRNPH3, IFI16, KDM2A, KPNB1, KRT8, MAGED1, NDUFA9, PINK1, PPIG, RBM10, RSRP1, STAG2, STAT3, SYNCRIP, TCF12, TRIO, TUBB4B, UBC, UCP2

Column: NIHMS377161-supplement-14.pdf-116-CADM1
Genes (15): AQP1, CADM1, EDF1, EHD1, H3-3B, HNRNPDL, ISCU, MDH2, MDK, PAIP1, PAPSS1, PSMB8, RGS5, UQCRB, ZMYND8

Column: NIHMS377161-supplement-14.pdf-117-
Genes (5): COL18A1, CORO1A, GLRX3, MCAM, RFC1

Column: NIHMS377161-supplement-14.pdf-118-SH3GLB1
Genes (25): AATF, AKR1C3, ASPH, CCN2, CLNS1A, COL6A2, CYTH2, DDAH1, GPM6B, HLA-B, JAG1, MYD88, NCOA1, NDRG4, NHP2, PRPF4, RPS6, RXRB, SART3, SH3GLB1, TAX1BP3, TCF3, TM9SF1, TSPAN6, USP10

Column: NIHMS377161-supplement-14.pdf-119-GPM6B
Genes (28): ABCF2, BICD2, CENPF, CETN2, CXCR4, DCTN5, DEPP1, EMG1, EWSR1, FERMT2, FOS, GPC3, GPM6B, KIF1B, KIF1C, LMO4, NDUFA2, NDUFAF3, NELFE, NFKB1, NUPR1, OSBPL2, PIM1, QRICH1, SEC22B, STX3, SYT11, WDR45

Column: NIHMS377161-supplement-14.pdf-120-DEGS1
Genes (23): BCL2L2, BNIP2, BPTF, CA2, CASP4, CDC42EP3, CRYAB, GADD45B, GLRX, GPN1, ID4, METTL3, NFIB, NR2F6, POLR2H, PPM1B, PRKD2, SFN, SLC39A8, SMC3, SWAP70, SYK, TSPAN4

Column: NIHMS377161-supplement-14.pdf-121-PLAGL1
Genes (30): ABCC5, ADCY3, ANXA3, BAD, CCSER2, CITED2, DCN, ECM1, EFEMP2, HMGN3, HNRNPD, IKBKB, MAF, MAX, PI4K2A, PLPBP, PLPP3, PSIP1, PWP2, RGS16, RUNX1, SH3BP2, STXBP2, TAF11, TFCP2, TM4SF1, TNFRSF14, TUBB2B, UAP1, XPC

Column: NIHMS377161-supplement-14.pdf-122-TM4SF1
Genes (27): ARHGEF2, ASMTL, B4GALT2, BAG2, BTAF1, C1QTNF3, CHI3L1, CREB3, EIF4E2, ENPP2, FAM3A, FZR1, GGA3, HLCS, IFI35, KIF2C, ME2, MSH2, PATZ1, PHKA2, PPAT, SLC12A4, SMPD1, SMTN, SPON1, THOC5, TMED7

Column: NIHMS377161-supplement-14.pdf-123-ANK3
Genes (28): APLP1, ASH2L, ATP5ME, AURKB, CEACAM1, CELF1, CFLAR, COA1, CRAT, HDGFL3, HSDL2, LSM2, MKNK1, NCBP1, NSL1, OSGEP, PLEKHB1, POLR2F, POP7, PTN, RAB27A, RAP1GDS1, RPA3, SERPINA5, SMARCD1, SYNE1, TANK, VTI1B

Column: NIHMS377161-supplement-14.pdf-124-EXOSC2
Genes (30): APOL1, ARHGEF6, BMP7, CALM1, CD200, CD36, DCAF7, DGUOK, DLK1, EED, EXTL2, GNAI1, HIP1R, IL10RB, INSIG2, MBD4, NDN, NSG1, PLAAT3, PLPP2, POFUT2, PRUNE1, PSG9, RGL1, RRS1, TELO2, THBS3, TOR1B, YIPF4, ZNF32
